Source: Rummagene, which extracts columns of genes from supplementary tables. Genes are given as human symbols even where the study used another organism, and not in the table's order.

Genes (1065): A2M, AANAT, ABCA10, ABCA6, ABCA9, ABHD15, ABO, ABTB3, ACE2, ACKR1, ACVR1B, ACVR2B, ADAM22, ADAM28, ADAM33, ADAM8, ADAMDEC1, ADAMTS14, ADAMTS15, ADAMTS17, ADAMTS2, ADAMTS3, ADAMTSL2, ADAP2, ADCY6, ADD2, ADGRB2, ADGRE1, ADGRG1, ADGRG3, ADRA2A, AFAP1L2, AHNAK, AICDA, AK1, AK4, ALAS2, ALDH3B1, ALOX12, ALOX15, ALOX5AP, ALPK1, ALPL, AMOTL1, AMOTL2, AMPD3, AMPH, AMZ1, ANKRD2, ANKRD22, ANKRD35, ANKRD37, ANKRD63, ANPEP, ANXA9, AOC3, APH1B, AQP1, AQP11, ARAP2, ARAP3, ARC, AREG, ARG1, ARG2, ARHGAP28, ARHGEF17, ARHGEF3, ARMC12, ARSD, ART1, ART3, ASB16, ASB2, ASB5, ASTN2, ATP12A, ATP2B4, ATP2C2, ATP5IF1, ATP6V0A4, ATP8B4, ATP9A, B3GNT6, B3GNT7, BACE2, BATF3, BCL11B, BCL6, BDH2, BEAN1, BGLAP, BGN, BHLHE40, BHLHE41, BMX, BNC2, BPI, BRSK1, BST1, BTNL9, C1QTNF1, C1RL, C5AR2, C8G, CA2, CA4, CABCOCO1, CABP1, CABP2, CACNA1D, CACNA1E, CACNG4, CADM3, CALD1, CAMK1D, CAMK2N1, CAMKK1, CAMP, CAPN14, CAPN3, CARD10, CATIP, CAVIN2, CBLIF, CC2D2A, CCDC159, CCDC171, CCDC182, CCDC191, CCDC63, CCDC8, CCKAR, CCL16, CCL19, CCL2, CCL24, CCL4, CCL5, CCL8, CCM2L, CCN2, CCNJL, CCR1, CCR8, CCRL2, CD101, CD14, CD163, CD177, CD1B, CD1E, CD209, CD24, CD248, CD276, CD36, CD5L, CD6, CD68, CD79A, CD8A, CD8B, CD96, CDA, CDC42BPB, CDH1, CDH26, CDHR1, CDHR5, CDKL1, CDKL3, CDKL4, CDKN1A, CDKN2B, CEBPD, CECR2, CELSR3, CEMIP, CERS4, CFAP54, CFAP69, CFAP99, CFB, CFI, CFP, CHGB, CHI3L1, CHN1, CHRM3, CHRNA2, CHRNB3, CHRND, CIDEC, CLEC12A, CLEC1A, CLEC1B, CLEC4A, CLEC4E, CLMN, CLU, CMTM3, CMTM8, CNKSR2, CNKSR3, COBLL1, COCH, COL18A1, COL1A1, COL1A2, COL3A1, COL6A2, COL6A3, COX6B2, CPAMD8, CPNE2, CPNE5, CR2, CREB3L3, CRIP1, CRISP3, CRISPLD2, CRTAC1, CRYAB, CRYBA1, CSF2RA, CSF3R, CTNNA3, CTSV, CTSW, CTXN3, CUEDC1, CX3CR1, CXCL5, CXCR2, CXCR6, CXXC5, CYP2E1, CYP3A4, CYP4B1, CYS1, CYSLTR1, CYYR1, DAAM2, DAB2, DAB2IP, DAGLA, DCBLD1, DCSTAMP, DDAH1, DDR1, DEFB1, DEFB4A, DENND11, DENND2A, DEUP1, DGKG, DGKH, DIRAS2, DLC1, DMTN, DNAH2, DNAJC6, DNASE1L3, DOC2B, DPYS, DPYSL5, DRAM1, DRC12, DRC2, DSTN, DYSF, ECM1, ECM2, EDNRB, EEF1A2, EEPD1, EFHC2, EFHD1, EFNA5, EFR3B, EIF4E3, ELANE, ELAPOR2, ELFN2, ELN, EMB, EMP2, EOMES, EPB41L5, EPHB4, EPHX2, EREG, ERG, ESM1, ETS1, ETS2, EVPL, EXOC3L2, F2RL2, F2RL3, FABP6, FADS2, FAIM2, FAM167B, FAM171A1, FAM20A, FAM20C, FAM216B, FAM3B, FAM89A, FASLG, FAT4, FBLIM1, FBP1, FBXO16, FCAR, FCGR1A, FCGR2A, FCRL3, FCRL6, FEZ1, FGD5, FGD6, FGF12, FGF9, FHAD1, FHDC1, FILIP1, FLACC1, FLT4, FMN2, FMO3, FMOD, FN1, FOXQ1, FOXRED1, FREM1, FRRS1, FRZB, FSCN1, FST, FZD4, FZD5, GADD45A, GADD45G, GALNT14, GALNTL5, GARIN1A, GATA2, GATA6, GCA, GCGR, GCH1, GCNT2, GCNT3, GCSAM, GCSAML, GDA, GDPD2, GGT5, GH1, GHR, GIPR, GJA10, GK, GLT1D1, GLYATL2, GMNC, GNAZ, GNB3, GNG4, GNLY, GOLGA7B, GOLT1A, GP1BA, GP1BB, GP5, GP9, GPAT2, GPAT3, GPC1, GPR15, GPR152, GPR157, GPR173, GPR174, GPR27, GPR37L1, GPR55, GPR84, GPR85, GPR87, GPRC5B, GPX3, GREB1, GRIA3, GRPR, GSC2, GSTM3, GUCY1A1, GYPA, GYPB, GZMA, GZMB, GZMK, GZMM, H1-2, H1-4, H1-6, H2AC18, H2AC19, H2AC4, H2AC6, H2BC14, H2BC4, H3C2, H3C3, H4C3, HAL, HAO1, HBB, HBM, HEMGN, HEPACAM2, HEPH, HES6, HEY2, HHLA2, HLX, HMCN1, HMCN2, HMGB3, HMGCS1, HNF4A, HOGA1, HOPX, HOXA1, HOXA3, HOXA4, HOXA9, HOXC9, HP, HPDL, HPGD, HPGDS, HRH4, HSD17B1, HSF4, HSPB2, HSPB7, HSPB8, HTR2A, HTR7, HTRA1, ICAM4, ID1, IDO1, IFIT3, IFITM3, IFNG, IFNLR1, IGDCC3, IGFBP4, IGFBP7, IGSF10, IGSF6, IKZF3, IL10, IL12B, IL17RD, IL17REL, IL18, IL18BP, IL18RAP, IL1A, IL1R2, IL1RAP, IL21R, IL22RA2, IL2RA, IL2RB, IL33R, IL5RA, INPP5B, IP6K3, IQCH, IQCK, IRAG1, ISG20, ISLR, ITGA1, ITGA2, ITGA7, ITGA9, ITIH2, ITK, KANK2, KAT2B, KATNAL2, KBTBD7, KCNJ11, KCNJ14, KCNJ15, KCNK10, KCNK13, KCNK16, KCNK17, KCNK7, KCTD14, KCTD15, KCTD19, KEL, KIAA0040, KIAA0513, KIAA1614, KIF26A, KIR2DS1, KIR3DL1, KIR3DL2, KLF12, KLF17, KLF8, KLHL8, KLRB1, KLRC1, KLRC2, KLRD1, KLRF1, KLRG1, KLRK1, KPNA7, KREMEN1, KREMEN2, KRT17, KRT23, KRT5, KRTAP11-1, LAMA5, LAMC1, LAMC2, LAMP3, LAPTM4B, LBH, LBP, LCK, LCN12, LCN2, LDAF1, LHFPL2, LIF, LIMA1, LIMK2, LINGO2, LIPM, LMTK1, LNX1, LONRF3, LPCAT2, LRG1, LRRC23, LRRC36, LTBR, LTC4S, LUM, LURAP1L, LY6G6D, LY96, LYPD3, LYPD6, LYPD6B, LZTS1, MACROD1, MAG, MAGIX, MAK, MANSC1, MAP1B, MAPK13, MARCHF3, MARCKS, MARCO, MBOAT2, MCEMP1, MCF2L2, MCTP2, ME3, MEFV, MEGF9, MEIS1, MERTK, MFAP4, MFSD2B, MGAM, MGAT3, MINDY1, MIXL1, MKRN3, MLN, MMP25, MMP8, MMP9, MMRN1, MN1, MOBP, MOCOS, MOG, MPC1L, MPL, MPV17L, MS4A1, MS4A2, MS4A3, MSC, MSMB, MSRB1, MST1R, MUC15, MUCL1, MXD1, MXRA5, MYBPC3, MYBPH, MYCN, MYL11, MYL3, MYLK, MYO10, MYO16, MYOM3, MYRF, MYRFL, MYZAP, NANOS3, NAPRT, NCF1, NCMAP, NCR1, NEBL, NECTIN2, NEURL1B, NEUROD4, NFAM1, NFATC2, NFE2, NHERF4, NHSL3, NIBAN1, NINJ2, NKG7, NLRP2, NLRP6, NLRX1, NME8, NMUR2, NOD1, NOD2, NOL3, NOS1AP, NOX5, NPC1L1, NPTX1, NR2E1, NR2F1, NRG1, NRIP2, NRIP3, NSG2, NUAK1, NUDT7, NUPR1, NWD1, NXNL2, NXPH3, NYAP1, NYX, OAF, OASL, OCSTAMP, OGN, OLFM4, OOSP2, OPN4, ORM1, OSCAR, OSR2, OSTN, OTOA, OTX2, OXTR, P2RX1, P2RY10, P2RY2, P3H2, P3H3, PADI3, PALM, PAQR7, PARD3, PARM1, PARP3, PATJ, PAX2, PAX5, PAX8, PBX4, PC, PCSK6, PDGFB, PDGFRA, PDK4, PDXK, PDZRN3, PEAK3, PEG10, PERP, PFKFB4, PGA5, PGLYRP4, PKD2, PKHD1L1, PKNOX2, PLA2G1B, PLA2G2C, PLA2G4F, PLAUR, PLCB1, PLCD1, PLCH2, PLCXD2, PLD1, PLEKHA6, PLEKHB1, PLEKHF1, PLPPR2, PLS1, PLVAP, PLXDC1, PLXNB3, PNMA8A, PNPLA1, PON3, POU4F3, POU6F2, PPM1N, PPP1R1B, PPP1R3C, PPP1R9A, PPP2R2C, PRDM16, PRDM5, PRDX5, PRF1, PRICKLE1, PRICKLE2, PRKCG, PRKCH, PRKG1, PROC, PROCR, PRODH, PROK2, PROS1, PRSS36, PRTG, PTAFR, PTCRA, PTGDR2, PTGES, PTGIR, PTK7, PTPN4, PTPN5, PTPRF, PTPRG, PTX3, PYGM, PYROXD2, RAB13, RAB20, RAB25, RAB31, RAB3D, RAB3IP, RAB7B, RAMP3, RAP1GAP, RAPH1, RASSF6, RBKS, RBM3, RBP4, RBPMS, RBPMS2, REEP1, REEP2, RETN, RFTN2, RFX4, RGL1, RGS2, RHAG, RHOD, RIBC2, RIPOR3, RNASE1, RNASE10, RNASE2, RNF24, RNF39, ROR1, RORA, RPH3A, RSPH14, RSPO1, RTL9, RUFY4, RYR1, S100A1, S100A12, S100A8, S100A9, S1PR5, SAG, SALL4, SAMD3, SBK1, SCARB1, SCARF1, SCD, SCIMP, SCN11A, SCN1B, SCN2A, SCN2B, SCNN1A, SDK2, SDR42E2, SDS, SELE, SELENBP1, SELP, SEMA3A, SEMA3C, SEMA5B, SEMA6B, SEMA7A, SEPTIN11, SEPTIN5, SERINC2, SERPINB10, SERPINB2, SERPINB4, SERPINF1, SERPING1, SESTD1, SFN, SGCA, SGCE, SGPP2, SH2D1A, SH2D3A, SH2D5, SH3PXD2B, SHROOM4, SIGLEC10, SIRPB2, SLAMF7, SLC11A1, SLC12A5, SLC13A3, SLC16A7, SLC17A8, SLC1A1, SLC22A1, SLC22A31, SLC25A2, SLC25A37, SLC26A7, SLC26A8, SLC28A3, SLC2A9, SLC35D3, SLC38A4, SLC39A8, SLC40A1, SLC43A3, SLC45A3, SLC45A4, SLC4A1, SLC4A4, SLC4A8, SLC60A1, SLC66A2, SLC6A2, SLC6A4, SLC6A5, SLC6A9, SLC7A14, SLC9B2, SLCO3A1, SLCO4A1, SLCO4C1, SLIT1, SMAD1, SMARCA1, SMO, SMOX, SMPD3, SNPH, SNTA1, SOBP, SOCS6, SOD2, SORT1, SOX18, SOX5, SOX6, SPATA46, SPATA6, SPATA6L, SPDEF, SPECC1, SPEF1, SPEF2, SPESP1, SPHK1, SPIB, SPIDR, SPIN4, SPMAP2, SPMIP6, SPRY4, SPTBN1, SRGAP3, SRPK3, SSTR1, SSX5, ST14, ST8SIA5, STAC2, STBD1, STEAP1, STEAP3, STEAP4, STK3, STMN1, STRA6, STRIP2, SUCNR1, SULT2B1, SUN2, SUSD2, SV2B, SVOPL, SYCP1, SYN3, SYT11, SYT4, SYT8, TAC3, TAFA4, TAFA5, TARM1, TARP, TARS1, TBX21, TBX3, TBXAS1, TCN1, TDRD1, TECTB, TEKT3, TENT5B, TFF2, TFPI, TGFA, TGFB2, TGM1, TGM3, THY1, TIAM2, TIMD4, TIPE3, TLX2, TMC1, TMED8, TMEM120A, TMEM132E, TMEM145, TMEM198, TMEM213, TMEM217, TMEM235, TMEM266, TMEM88, TMEM89, TMIGD3, TMOD2, TMPRSS3, TMPRSS6, TNFAIP6, TNFRSF21, TNN, TNS2, TNS4, TP63, TRABD2B, TREM1, TREML1, TRIB2, TRIM29, TRIM46, TRIM66, TRMT9B, TRPC5, TRPM2, TRPM6, TSHB, TSKS, TXNRD3, UBE2L6, UBTD1, UNC13A, UPP1, USP35, USP50, UVRAG, VANGL2, VCAM1, VDR, VEPH1, VLDLR, VNN2, VSIG4, VSTM5, VWF, WDFY3, WIPI1, WLS, WNT10B, WSCD1, XIRP1, XKR8, ZAN, ZBP1, ZCCHC13, ZCCHC14, ZDHHC2, ZFHX3, ZFP57, ZFPM2, ZMYND12, ZNF114, ZNF219, ZNF385B, ZNF423, ZNF541, ZNF683, ZNF704, ZNF821, ZNF839, ZP2, ZP3, ZPBP
Column: Table_1.xlsx-Sheet1-id

Genes (20): ADGRG3, CA4, CDKN1A, CYSLTR1, DENND2A, FBP1, FCGR2A, FHDC1, GGT5, KPNA7, MYRFL, OLFM4, OSCAR, PYGM, RSPO1, SLC26A8, SSX5, SV2B, TFPI, ZP3
Column: Table_4.xlsx-LASSO-x

Genes (35): ADGRE1, ADGRG3, ALOX15, ATP9A, CA4, CCL2, CD163, CDKN1A, CDKN2B, COL1A2, CRTAC1, CTNNA3, DDAH1, EIF4E3, GGT5, GNLY, GYPA, HOXA9, HTR2A, IFITM3, IL10, IL12B, IL1R2, KLF17, KREMEN1, KRT5, LIPM, MMP8, PROK2, SBK1, SLC26A8, SMAD1, SYT8, VEPH1, ZNF114
Column: Table_5.xlsx-RF-Top_30

Genes (6): ADGRG3, CA4, CDKN1A, GAPDH, GGT5, SLC26A8
Column: Table_8.docx-0-Genes

Paper: PMC11921050
